Paper: PMC9079005
Source: Rummagene, which extracts columns of genes from supplementary tables. Genes are given as human symbols even where the study used another organism, and not in the table's order.

Column: mmc6.xlsx-C_DEG_clusters-Unnamed_1
Caption: Transcriptome analyses identified differences between LOS and controls (**Table S5**)  Table S5. RNA-seq analyses results, related to Figure 6
Genes (137): CERS1, LTBP4, DVL1, PALM, RFNG, GDF15, LYPD1, PKN2, ARRDC2, OXCT1, HSPB2, SLC26A11, DNAJB1, MARVELD1, HR, CERS5, RPRD1A, C1QTNF1, TRIM34, VWA1, GANAB, AVPI1, ARL10, TMEM256, REX1BD, FJX1, PLAGL2, FAM89B, NEFH, COPZ1, CCN1, APH1B, KLHDC3, MXRA8, MOCOS, PKD1, CACHD1, SLC25A39, COL24A1, GPX3, FNDC10, GAS2L1, STK16, ATP6V0C, ASH1L, BTF3L4, THBS3, GAA, SPEM1, GPX4, ADAM15, GLI1, SERPINF1, MEA1, DDX49, RAB8B, VASN, CRYAB, TNK1, GFER, TPPP3, KHDC4, LMF1, SGCA, OGT, PAMR1, HYCC1, SLC66A2, GLMP, ABCB6, SEMA4A, ECHDC2, TPP1, FBXO4, ZNF385A, NOL3, CBARP, MISP, TNIP1, DLX3, ATP6V0B, TIMP2, TCIRG1, TAF1, ECM1, MAN2B1, PAK2, ADGRE5, GRN, CLTB, AMDHD2, ADAMTSL5, IPO13, NCLN, C1QTNF5, FAM3A, XYLT2, PLD3, MTHFR, RAB3A, HIGD2A, SMPD1, CTSK, PYCR1, GDF1, SLC43A2, COX14, INHBE, GPR39, RAVER2, HOMER3, GNA11, CTSS, RBM3, POLR3D, GLIS2, CLPP, GBA1, NFATC1, ATP6V0D1, MBD6, MIDN, CANT1, TBC1D24, SENP5, FTSJ1, UBL4A, ATG9A, SLC25A23, TEDC2, ARHGEF9, ZYG11B, LRRN4CL, SPIN4, CBL, SIPA1, HCK

Column: mmc5.xlsx-V_IGF2R_MseI_LOS_pat_DIR-Unnamed_7
Caption: kb (chr9:96041522-96306553), for the maternal and paternal alleles, respectively (Figure 3A, Tables S3B and **S4**)  Table S4. 4C allelic analyses results, related to Figures 3 and 4
Genes (5): EPHA5, RAB8B, QKI, MMP2, RFNG

Column: mmc3.xlsx-K_IGF2R_MseI_LOS_DIR-Unnamed_7
Caption: named as DC group. Alignment information for all assays and samples are found in **Table S2**  Table S2. 4C overall analyses results, related to Figures 3 and 4
Genes (6): RAB8B, MMP2, HYCC1, QKI, EPHA5, RGS17

Column: mmc3.xlsx-M_IGF2R_BsrI_LOS_DIR-Unnamed_7
Caption: named as DC group. Alignment information for all assays and samples are found in **Table S2**  Table S2. 4C overall analyses results, related to Figures 3 and 4
Genes (6): FJX1, QKI, PYCR1, ASH1L, ENTPD1, DCLK1
